Source: Rummagene, which extracts columns of genes from supplementary tables. Genes are given as human symbols even where the study used another organism, and not in the table's order.

Genes (29): ADAR, CDK20, CPSF4, CPSF4L, DDIAS, DHX57, DUS3L, ENO1, HELZ2, MKRN1, MKRN2, MYLK2, MYO1B, PITHD1, PPP1R10, PRR3, RBM22, RC3H1, RNF113A, RNF113B, SPEN, U2AF1, ZC3H10, ZC3H15, ZC3H18, ZC3H8, ZFP36, ZFP36L1, ZFP36L2
Column: main.nxml-Table_1-Protein

Genes (17): CPSF4, MBNL3, MKRN1, MKRN2, MYLK2, PITHD1, PPP1R10, PRR3, RBM22, RC3H1, RNF113A, U2AF1, ZC3H15, ZC3H18, ZC3H8, ZFP36, ZFP36L1
Column: main.nxml-Table_2-Protein

Paper: PMC12275196
